Paper: PMC9732137 (part 4 of 14)
Source: Rummagene, which extracts columns of genes from supplementary tables. Genes are given as human symbols even where the study used another organism, and not in the table's order.

Column: mmc2.xlsx-LIHC-gene
Caption: Supplementary data 2
Genes (1445): OR2I1, CDH17, RIPPLY3, ARFGEF3, OSR2, NOTUM, SFRP1, PROK2, ZAN, NXPE4, FOXH1, DCAF4L2, CHRNA4, VWF, CDH10, CENPU, AKAP4, PXDNL, TDRD5, ALAS2, MEFV, SAPCD2, KRT72, FOXS1, SCEL, NPFFR2, DCDC2, B4GALNT1, ADGRG4, RUMY1, SPHKAP, OLFML2A, AQP10, ERICH6B, DIO2, BCAS1, AGBL4, UROC1, LY6H, CDKN2A, CNFN, GRM6, REG3A, PABPN1L, UTS2, E2F7, ZP3, PNMA3, AMPD1, MUC15, MYL2, CHAF1B, DNAH8, DPPA4, CTRB1, BRDT, ANO4, PTGES, SLC12A5, SLC44A5, CNTN3, CST1, PKD1L3, HMGCLL1, CPXM1, PRAMEF8, ASF1B, HS3ST4, PCDHGA1, LYPD8, DUOX2, CHIT1, RACGAP1, MCM2, LIFR, CHRM2, CFAP251, GINS1, KIF2C, OMG, MYBPHL, PCLAF, TERT, PARPBP, SERPINB10, PRSS55, CDH8, TSHR, ACTA1, C20orf204, ESM1, GABBR2, DLGAP2, GPR158, TUBA3C, EPCIP, CSMD1, CYP1A2, CDCA8, S100A12, PNLIP, SOX10, TTC36, CRP, STEAP4, SMIM31, MDGA2, PRL, PLK1, TAS2R20, CDKN2C, CAP2, DKK2, NKX3-2, SPINK4, AKR1C8, ADRA2C, COL25A1, NANOS1, MRAP2, STEAP1B, ITPKA, NR0B1, NPAS4, BNIP5, CHRNB4, HRH4, GPR52, CCDC185, BTNL3, RAD51, EGF, HBG2, CRYBA2, BMP10, MYL7, SPARCL1, CENPM, GYPA, LEF1, C5orf46, PTPRR, DCX, PRSS53, AMY2A, PRDM9, MAPK8IP2, STRA8, GPR88, FRMD3, TRIM31, HGFAC, FAM153A, TINAG, UBE2T, SIM1, SPINK1, GPR35, B4GALNT4, KCNN2, PRND, C1QL1, DNASE1L3, GPC5, DNHD1, ZPBP, POMC, AVPR2, UPK3A, TPX2, ERICH5, SP5, CMTM5, TAFA4, CSDC2, SPATA21, CHP2, PAGE2B, OLFML2B, CALN1, NWD2, NEIL3, SLITRK1, GASK1A, INMT, ANXA13, KAZN, DAND5, CPLX2, ELFN2, CXCL17, CCDC34, AKR7L, CEACAM7, MAGED4B, PAGE5, KCNJ5, EXO1, MTUS2, MKI67, MAP3K15, CPA6, LDLRAD1, ZSWIM5, SMIM43, KIF18B, CALML6, PLVAP, PEG10, RBFOX3, COLEC12, ZNF98, CAMK2N2, PGA3, MAGEC3, AQP12B, MCM10, PCDHB8, H2AC11, BMPER, ANKRD65, FZD10, GRAMD4, GKN1, ASPM, MAGEB2, HRCT1, VCX3A, HTR2C, RFX6, SEPTIN4, CLC, PRSS2, HCN2, C19orf81, NTS, RRM2, POF1B, DUSP9, VIPR1, CENPE, CPA1, UBE2U, NOX1, SHISAL2A, CA1, SPATA31C2, TTN, JCAD, CDKN3, TEX19, CKMT1A, TPPP2, FATE1, PTGS2, KDM8, IGFALS, LCE2C, ECHDC2, FGF12, CSAG2, ZNF883, RNASEH2A, DNAH12, KCNN1, ADRA2B, ST6GAL2, HTR1D, TBC1D3C, LRRC52, SOWAHA, E2F1, KLC3, FAM180A, GUCA2A, LINGO1, CXCR2, RBM24, CDCA7, IDO2, CCNO, EPS8L3, GABRG3, KRT78, ADIPOQ, KRT2, MYO1A, DEPDC1, TM4SF19, GTSE1, GCNT3, CSF3, MNS1, DND1, MT-ATP8, SGO1, GLP2R, BTNL8, CRX, EDIL3, PRR36, CDK1, MYBPH, MAGEA3, LKAAEAR1, MND1, CT55, MOGAT1, KLHL34, ZC3H13, ZNF492, SEZ6L2, ACAN, TPO, MYH4, UGT3A2, ADIG, OR51E2, TIFAB, TRIM58, SLC2A5, PDIA2, AQP6, BPIFB1, RSPH10B, PRSS1, PTK7, FBN3, NQO1, RBP2, ABCB5, PNLIPRP1, INSM1, SFN, AKR1B10, LHX2, SLC51B, CA12, GADL1, XAGE1B, ZNF385D, ADAM20, SCGN, INS, RHBDL3, SHCBP1, MYO18A, UBE2C, GRIN2A, DLX2, LAIR2, MOG, PPBP, MOGAT2, SULT1C2, RGS20, TH, SERTAD4, PAGE4, NKX2-1, HOXD9, STAB2, CYP2C8, CCL25, KIF18A, MARCO, SCGB2A2, SLC12A1, SLC22A24, CCN1, H2AC13, HAPLN4, FAM178B, THBS4, PILRB, UBAP1L, COLEC10, PRDM7, NAT2, RPL39L, CLDN4, GSC, HS6ST2, SOSTDC1, FMO1, STMN1, CTRB2, ALDH3A1, KRT23, TICRR, B3GALT1, PPP1R14D, BIRC5, PPEF2, SYT9, CHRND, NTF3, PRAMEF15, MAGEA2, NXPH4, COL22A1, RETN, ATP4B, GMNN, RSPH10B2, CDT1, CELA2B, EME1, FXYD6-FXYD2, XRCC2, CA4, CACNG4, PITX1, TP73, CRLF2, TMEM145, PIMREG, FOXM1, FDCSP, CBX2, CDCA5, CLEC4M, CCNB2, CALCR, POPDC3, ACTN2, RIC3, AKR1B15, CEACAM3, ANKRD55, NNAT, FGF13, LAMA3, MUC7, CAPG, CEMIP, RXFP1, CKM, CDC25C, CBR3, FBXO43, ASPA, RHBG, LIPF, BIRC7, GSTM5, DLGAP5, AQP8, SLC6A8, GYPB, GTSF1, NEK2, MUC13, HOXD4, SLC22A31, H1-5, CTNND2, POU3F2, PLEKHS1, SAA2, RPA4, CLDN19, NPIPB11, APOBEC3B, BOLA2B, SRRM3, SSTR3, SLC7A10, CENPW, CRNN, KIF15, HES2, PTF1A, RIPPLY2, TBX4, FXYD2, ETV4, FBXW12, NKX1-2, BEND4, SFRP4, ZNF560, SYT10, TSPAN5, PTH1R, MUC21, CPB1, CCBE1, SERPINI1, MYH13, KCNJ6, KCNE1, RIMS2, SPDEF, UBD, RASGRF1, KCNAB3, EDARADD, SERPINE1, NPPA, APLN, KCNE5, CCR6, IGSF3, DKK1, AFP, MAD2L1, CHRM5, PLPP2, SOX9, ECM1, DBNDD1, MSMP, PDX1, CXCL12, SPRR2E, SOCS3, APOBEC3A, OTX1, APLP1, UNC5D, CLPS, ADAM23, VCX3B, PCDHA6, PCBP3, SYT3, GOLGA8Q, CXCL2, SPATA22, KPRP, ADCY8, IGF2BP3, TCF19, FXYD3, GDF10, SLC4A1, HBB, SERPINB13, HBA1, MYH6, LDHAL6B, HOXB9, CREG2, PZP, RGSL1, ATP13A4, ADAMTS13, PLA2G4B, MT1G, SYCN, HAMP, MYBPC3, SPRR1A, KASH5, MAGEC2, RECQL4, MYBL2, DCC, ORC1, HASPIN, MMP8, UCHL1, MYO15A, SLC52A3, UHRF1, ZNF99, ASIC1, LAMP5, DTL, HDGFL1, HOXD1, ZNF556, DEFA3, H2AC25, INAVA, NTRK3, SLC39A12, TNFRSF9, CEACAM20, F2RL3, HGF, PRM2, ERICH4, TMEM151A, KCNK17, DEPDC1B, SNCG, KREMEN2, CENPL, PHOSPHO1, PRRG3, ACTL8, LSMEM1, EN2, WDR76, SLC22A11, PGA4, GLUL, PCDHA1, FOLR1, PRR15L, CCL14, RFPL1, REN, CD177, TRPC6, SLITRK3, NPIPA2, LRRC55, KRT17, C11orf96, CDH22, IRX5, NBPF8, EGFL6, KRT39, ASPHD1, NKX6-2, TUBAL3, IL33R, CELA3B, OCA2, CCDC170, ZNF728, CNGB3, NDC80, GKN2, ERC2, CXCL5, DEFA6, SHOX2, COL2A1, MS4A10, CDC20, GSTM2, YJEFN3, PGLYRP1, AMER2, IL4I1, BRINP3, CMKLR2, HOXA10, MUC5B, MIOX, SMKR1, CST2, TNFRSF4, HOXD10, PAGE2, IRX6, MT1M, MSC, DIRAS1, PRR32, SPRR3, SLC25A37, PKIB, TMEM278, RHAG, FZD9, CXCL11, AZU1, TEX101, MYH1, RGPD2, CNTNAP4, KRT24, PCDHB3, DYDC1, CRHBP, DACH2, MYO18B, HOXB13, UGT8, HAVCR1, ADGRG7, CCL26, GUCY2D, GNAO1, CERS1, SLC27A6, CRIPTO, CENPVL1, PTH2R, MMP27, PKD2L2, GNG4, SRARP, RD3L, MT1X, MISP, ANGPTL6, BEX2, HMGA1, MESP2, PLA2G2D, SLC16A9, GABRQ, SYN3, ARK2C, ENPP6, CYP2B6, B3GNT3, ZNF681, RAD54L, SP6, MAGEC1, IQGAP3, HOXA11, CDC25A, ACTL7A, DPF3, RNFT2, KRTDAP, CFAP74, DLX6, ALLC, CENPF, PRIMA1, KCP, CNDP1, PLGLB2, SAA1, BUB1B, LYG2, TDRD15, CENPK, SIGLEC7, GPRIN1, G6PD, DMC1, CYP2C19, SFTPA1, IDO1, LRRC26, PODXL2, PRR11, SPRR2A, ARHGAP11A, PRR15, AADAT, AFF2, ACP4, CCNB1, SKA1, NXF3, PAFAH1B3, TRDN, TYRP1, LYZ, KRT77, COL9A1, IL18RAP, BPIFB4, C1QL4, MNX1, ADRA1A, FCN3, CDC45, GABRR2, CSPG5, SMIM45, C12orf75, WIF1, CDH13, PYCR1, CAPN9, TTC39A, GABRA3, TYMS, LGR5, PPP2R2C, RUMY2, CYP17A1, TRIM66, AURKA, IGDCC3, COL10A1, CTHRC1, FAM229A, BMP7, UNC5A, EEF1A2, CAPN13, KIF20A, ADRA1D, DES, MSI1, PNCK, SAGE1, TTK, TPTE, PNPLA5, GHRHR, THY1, DYNC1I1, S100A8, FAM163B, HOXB8, FRRS1L, TBC1D3D, BAIAP2L2, REG1A, SPATA17, DACH1, CD24, NRXN1, RNF17, IGF2BP2, NR4A1, DLK1, NXF2B, EPHA5, KCNF1, VSTM1, CTAG1B, MAFA, SLC30A2, TUBB4A, C19orf33, SPATA6L, OR10AD1, SPATA31F1, SMPD3, DLEC1, AP1M2, TMPRSS11D, RUMY3, SLC22A12, RASD1, TMEM72, DYDC2, SH2D4B, SPC25, MT1H, NETO2, WNK4, SLC4A11, ELANE, MATN3, SMTNL1, SLC6A3, TBC1D3F, MTFR2, FAM171A2, GLP1R, TEDC2, LGI1, FPR2, E2F8, EHMT1, MKRN3, NR4A2, TPBGL, TMEM150B, HBD, NRCAM, TNFSF14, GABRA2, ANKS1B, TENM1, SLITRK6, KRT13, STMND1, CLEC4D, GPR15, SPATC1L, GALNT13, WDR17, TGM3, ZPLD1, OIT3, FAM133A, ZIC5, KPNA7, SIX2, ESR1, GPR17, FER1L6, GDF2, MAGED4, CLEC1B, CDH18, CNR1, CHRD, BCAN, LCN2, XKR4, SPC24, SPINK7, SKA3, EPHB2, CAPN3, PLEKHG4B, FSTL5, COL15A1, PDCD1, GPR19, FCN2, SFTPB, SEC31B, BUB1, CENPI, WNT3A, PRKAA2, PRAM1, FUT2, ZNF541, DNER, CCNE1, ZBED2, STC2, CALCA, ELOVL3, NPIPB8, TMEM132A, KRT1, PRC1, ELOVL7, BDKRB1, MAEL, SCGB2A1, SLC6A11, EPHX4, CDCA3, RIMBP3B, POU2AF2, HAND2, NANOGP8, MEP1A, PNMA5, GRPR, RNF113B, CENPA, AHSP, XKR3, IGFBPL1, CALML5, CCL23, PACSIN1, GPC3, SPOCK1, FERMT1, FIBCD1, LMX1B, EPO, MYOZ2, SOX2, TM4SF20, SLC35G6, TMEM119, FAM3B, TROAP, TESC, GAD1, CYP26A1, SIX1, MRTFB, FSTL4, EPB42, TSPAN8, PHEX, PHACTR3, TMEM178B, FOXD3, FOXJ1, TRAM1L1, CKAP2L, ADAMTS16, GBA1, SSX1, LHFPL4, LIX1, CELA3A, UNC13A, MAGEA8, SLITRK2, HOXC10, TUBE1, A2ML1, RTBDN, TP53TG3D, GJA5, RFLNA, TFAP2A, ROBO1, GSDMC, MFSD2A, DKKL1, ALPI, TRIM54, CD34, NKAIN2, PGAM2, PVALB, CST5, C1QL2, GCGR, INSL6, LYVE1, CLVS2, MMP11, MT1F, HAPLN1, FOLR3, EBF2, COL6A6, PITX2, SLFNL1, NPIPB5, APOF, HEMGN, RBP7, GUCY2C, MYCN, FITM1, ADAMDEC1, FAM111B, SLC6A14, ACKR5, AGR2, MDK, ANO2, TCIM, TRIP13, GRIK4, MPO, CLCA4, PTGDR2, KIF4A, LRFN2, TTC9, AMHR2, SBSN, MELK, SLC25A47, OLFM3, GXYLT2, TAS2R30, HBA2, MYL1, SH3GL3, PRAMEF4, NFKBIZ, PLPPR4, B4GALNT2, STK39, SLC9A3, TRIM71, NUF2, KIR2DL1, CABIN1, H3C8, AK8, ADORA1, C6orf58, CRYBG2, NPM2, NDST3, MCCD1, CDH16, MMP12, CLEC12B, DUOXA2, PLA2G10, USH1C, KRT73, MAG, BCO2, NXPE1, HOXD3, PTTG1, GABRR3, MAGEA9B, IRX3, CXCL14, DQX1, DEFA1, KLK4, HMGA2, MMP7, PCDH9, KIF1A, CKMT1B, XAF1, EPPK1, DKK4, PAQR5, ENTPD3, EPHB1, KRT4, CHRNA3, SOHLH2, HIGD1B, SLC34A3, RGPD3, KRT31, PITPNM3, IL1RN, RHOXF2B, SGO2, TEX11, KRT20, RSPO3, ADCY1, CLEC4G, CDCA2, PGA5, SPP1, BDKRB2, MAGEB17, DSC1, CBY2, H2AC17, SLC35G5, S100P, SIX3, CYP19A1, MAPT, CLEC2L, SLC6A2, CCL13, LCAT, MYH2, GMCL2, GH1, SCGB1D2, ISX, IGDCC4, PHYHIPL, DLX4, HOXC6, MAGEA1, MYH7, KRT71, BLVRA, FOS, GOLGA8O, ZNF534, PCDHB2, CSF3R, COL24A1, TEX26, CDH7, TMEM52B, COMP, CDH12, UBL4B, CD109, STRA6, GARIN4, HHIP, XAGE1A, ANKFN1, EZHIP, ARMH2, UGT1A10, EPGN, EMX1, KLHL40, CELA2A, COX4I2, MS4A3, TCF21, PBK, HBG1, DIRAS3, DLL3, SLC26A9, BLM, HOXC9, BSND, CDC20B, TMEM61, DISP3, SSTR5, EVPL, NTM, ASPG, NUDT10, KCNK9, C14orf180, HOXB7, ABCA9, HOXD8, KIF11, QRFPR, ZNF695, ZIC2, CYP11B1, LGI3, CABYR, SLC7A14, TLX2, OR51E1, FGF23, NRG2, KIF19, PDZK1IP1, FLNC, PCSK1N, SEZ6, SLURP1, PGC, ST6GALNAC5, ESRP1, RUMY4, RTKN2, PCSK2, CSAG1, RNASE13, GLB1L3, H2BC18, LRRC1, TNFRSF19, ADAMTS18, WNT9B, ATP6V0D2, COL11A1, TRIM17, COCH, CRIPTO3, DNAJC6, HOXA3, NUDT1, TRIM50, PRAMEF11, FAM81A, VAX2, CTNNA2, MS4A8, SCIN, ILDR2, USH1G, TRIM16, ATOH7, ZNF730, TRABD2A, NXF2, DGKK, CDX2, TNNT3, TCF15, UGT1A7, LRRN3, IGF2BP1, HOXA7, PKMYT1, GPM6A, AURKB, NPHS1, BIK, HOXA6, NALF2, SOX11, NPIPB4, H3C2, MCEMP1, TMC5, C9orf57, TSPO2, ERVMER34-1, CAMP, TXK, SLC11A1, PRSS56, KIF23, RIPOR3, NLRP4, NKD1, EPHA10, CSAG3, CTRC, PNLIPRP2, CACNA1E, SLC7A11, VCX, C12orf56, LPA, IL17D, GLDN, SULT4A1, ISM2, ARMH1, GABRD, SOAT2, SMC1B, CTSV, SFTPA2, RPRML, CXCL9, RGS9BP, SLCO1C1, TOP2A, KISS1R, FNDC10, CHODL, ACSM1, CCR8, GABRG2, TFF3, CCNA2, HSF2BP, BMP5, KLRF1, RDM1, EPCAM, TAS2R13, TBX20, ROS1, DLX5, CXCR1, BPIFB2, ANLN, DLX1, PTHLH, XIRP2, IL1RAPL1, DHRS7C, NCAPG, TIGD3, VASH2, DRC10, CSMD2, CFP, NKX2-2, KCNJ13, NPAP1, HHIPL2, KIFC1, BHLHA9, FGF19, CKB, ZNF723, LUZP2, DEFA1B, ISL2, ANKRD22, MAP7D2, SIGLEC15, CPA5, KIF14, CCDC17, PADI4, HOXC8, NCAPH, MOBP, MMP9, TP53TG3C, NOL4, TRNP1, LY6K, ESR2, RSKR, PMP2, BFSP2, SLC25A52, MCF2L2, UGT2B11, ASPNAT, MAGEA12, HJURP, CDSN, FLG2, H4C8, SCN7A, SHISA2, SFTPC, CNNM1, TREM2, MAGEA6, GAL3ST1, ODAM, DEFA4, OIP5, ANKRD45, CLVS1, KCNH6, GAREM2, AGAP9, RAD51AP1, RGS11, ACSL4, TMSB10, DIAPH3, UPK2, SSUH2, ERCC6L, SEMA5B, DBH, NOX4, LRAT, DEFB132, PLP1, CEACAM8, TK1, LYPD1, CA9, PADI3, SLC6A15, EN1, SYNPR, HOXA13, KBTBD11, CSRP3, PRAME, TIMD4, VSIG1, RFPL4B, SLC5A7, OPRPN, HTR3A, STARD5, LHX3, MFAP2, RNASE3, RMI2, FCAR, HBM, TMEM132C, KIRREL2, KCNH4, DMBX1, ELAVL2, CLSPN, TNFSF15, INS-IGF2, IGSF1, FABP6, CDH19, S1PR3, RIBC2, GNAZ, TRAIP, REEP2, ZWINT, KRT86, HMMR, CEP55, SLC25A27, ADGRB3, TSLP, MYOT, PRTN3

Column: mmc2.xlsx-LUAD-gene
Caption: Supplementary data 2
Genes (2392): PRLR, CHODL, MMP25, TLCD1, TNNT3, BFSP2, PECAM1, SYCN, LIMS2, MYCN, GRIK4, SEL1L2, GJC1, CLDN1, ZFP42, AQP3, FOXL2NB, HLX, TNNT2, SP5, MYEOV, AKR1C2, LINGO3, TMEM74B, OR2I1, ZIC2, ADM, LMOD1, WFDC3, MAP3K12, CYP2C18, NKAIN4, SPATA31F1, GLYATL2, CELA2A, NTRK3, P2RX2, PRR11, CENPVL1, SACK1F, HSPB3, PAEP, ALX1, FHL1, PTPRQ, NKX1-2, EGF, SACK1A, S100A7A, NKX2-3, SPP1, DMRTC2, CPS1, S100A12, PGA5, HPSE2, CKS1B, MYL3, INMT, SLC2A4, CROCC2, CLDN2, DSG2, TSACC, NXPH3, STX11, SSX5, MARVELD3, MMP11, ZFP36, PTPRB, SOX3, CCDC177, OTC, CSTL1, EVX1, KRT12, SOX10, INAVA, CA5A, KHDC1L, GINS4, CBX2, LRAT, PIWIL3, TESMIN, DEFB124, CTSE, IL20RB, SSX2, METTL9, MYOCD, HMGA2, OR5P2, NOTCH4, ERO1A, NCAPG, RBM44, TNFRSF21, NEXN, VGLL3, BMPER, FAM162B, CCL16, NCCRP1, ENAM, ACSM2A, PRDM12, EN2, GJB6, ODC1, FERMT1, CFAP157, SUN3, PDIA4, PPAT, STARD9, FAM25A, CBLC, UBAP1L, RXFP1, SCIN, TPD52, CLGN, AOC1, SLC1A7, MEX3A, NDRG4, CNTNAP2, HOXA13, SIGLEC16, RHBDL2, CDC20, GHR, CRLF1, HORMAD2, CNTNAP5, KCNV1, NKX2-2, PLA2G4A, GPR12, FMO2, ADRA1D, FOXH1, PDZK1IP1, OTOS, HORMAD1, KCNK1, CHEK1, HOXB13, NQO1, PPDPFL, CABYR, TTN, JSRP1, GPR37, TSPAN32, PNOC, FGF10, ELAVL2, ABCC8, SLITRK6, TRPC4, SLC27A2, TMEM204, KRT77, APCDD1L, C2CD4A, PADI4, KCNC2, CCDC85A, SLCO4A1, NUP210L, SELE, OPRD1, ALOX12B, HOXC9, SIX2, MAD2L1, NPAP1, LAMP5, CSAG3, CLTRN, C12orf56, SCN3B, RD3, CLEC2A, MMP10, HELT, GCOM1, UGT1A1, PDE11A, CRYM, RIPOR3, PKP2, HKDC1, GPIHBP1, NXPH4, ACADL, GLP2R, FPR1, GOLGA8M, LRRC14B, TLX3, SLC6A11, FAM177B, TENT5B, PSCA, GTF2A1L, GSDMC, RIMS2, GALNT17, CAPN3, TMEM229A, CATSPERT, FOLR3, TRIM54, CYP4F11, PPARGC1B, AK4, SERPINB5, TIPE3, GOLM1, GAGE13, SP9, TMT1B, SPANXA1, PNLIPRP2, TGIF2-RAB5IF, TK1, GAGE1, CGA, GDPD2, CCDC34, PLK4, KRT17, SIX3, S1PR3, CXCR1, TGFBR3, RGS9, OR6K3, SYCE3, C6orf15, CLEC4D, TGFA, CILP2, OPALIN, PMP2, KLF2, ZNF560, TMEM278, CDC25C, MAGED4, FGD5, KRT18, PIWIL1, KCNE1, HEPN1, CPNE4, SLC39A11, SUSD4, UGT1A3, FGFBP2, SLC6A17, NR4A1, KIF12, TARM1, CASQ2, SGCA, HOXA10, ECSCR, IZUMO1, JPT1, LY6D, SP8, C11orf96, SLC6A4, CEP55, PLA2G12B, SLC25A34, SLCO2A1, GABRR1, ACTL8, CCNF, ITGB4, H4C13, CMTM5, KCNN4, TROAP, C10orf105, NPHS1, MAGEA2, GDF2, NPAS3, TNNC1, SPRR1A, RIMBP2, GABRR2, OPRK1, HOXA4, PRPH, KREMEN2, WFDC1, GNG4, KLK8, C11orf21, ITGA10, CHRDL1, UBQLN3, EXOC3L1, NME1, MSI1, KNG1, WNT3, BCHE, CAGE1, CCDC141, ISM2, ZG16B, SLCO1B1, MMP13, DIO1, PLA2G2D, MUC21, CELSR3, DHFR, FRMD5, ADCY4, CDH2, CDC6, JPH2, ARL9, MUC2, NETO1, PBK, SYN2, BPIFB2, ARHGEF15, GPR4, ASCL1, HBZ, DAZ1, B3GNT6, SOX7, PLEKHG6, NECTIN1, PASD1, SPRR1B, MUC13, HECW1, IGFL2, CTAG2, GPR162, CELA2B, PLEKHG4B, LRRC15, TRPM5, HIGD1B, H2AC25, APOBEC3A, FUT9, GAD1, DLGAP5, C7, PTTG1, STK32A, MESP1, CTHRC1, S100A2, TMEM255B, TPD52L3, SOFU1, EDARADD, ZDHHC19, NLRP11, DMRTA2, GFRA3, SKA3, TOP2A, HOXB9, APLP1, HS3ST5, MYZAP, MAGEA12, NECTIN4, RGS11, H3C8, KRT75, TUBB8, UGT1A10, CFD, GUCY1A2, DLX6, BARX1, RAMP2, OR2A1, LY6K, PAX7, SSX4B, TFF3, IL33R, PRDM13, NAALAD2, CLEC4M, SOX14, MYOZ2, CFP, VEGFD, RS1, HMGA1, PTPRN, GPD1, PRRT2, CALCRL, POLQ, KLF4, KIF4A, CARTPT, PAGE2, ACE2, FOXO6, MUC3A, CAPN6, CYP4A22, ANKRD62, PEAR1, CLEC12B, TAF1L, ORC6, TCF21, NR2E1, PCDH8, PNMT, ITLN2, CAV1, PGLYRP1, NECAB1, CALR3, BCL2L15, SLC2A1, ATG16L2, H3C7, TDRD1, CGREF1, SGPP2, FAM81A, SEMA3G, ERICH4, MC5R, HHLA2, RASGEF1C, MUC17, IGL, LRRIQ4, RAD51, SLC18A3, STMN4, CRYAB, ARHGAP6, CNGB3, IGF2BP1, PHLDA2, PDK4, PABPC1L2A, NELL1, AOC3, H3C3, HOXA11, RAD51AP1, IL36G, BTNL3, PLA2G2C, PITX2, GPR19, UBE2T, LILRA6, PKDCC, CDH1, C10orf90, IGFL1, SOX30, LRRTM1, ITGA11, TYMS, FGB, TRPC3, CHMP4C, IGFBP1, MUC5AC, HTR1D, KIF20A, DEFA1B, HBD, ITIH3, GABRA6, R3HDML, SLC2A2, DLK1, SPANXB1, WFDC2, BEAN1, SH3GL3, SPEG, S100A5, SLC10A2, CHRM1, DIO3, NKAIN3, TEK, TMEM132C, KCNA10, RNFT2, LILRA1, SCN4A, CCDC198, CCM2L, TCF24, SMPDL3B, CA6, CDH12, CENPA, SLC11A1, CLIC5, PABPC1L2B, GLDC, C5orf58, KRT2, CASKIN2, FGF17, EPHX3, SPTA1, PNPLA5, SMKR1, NAA11, DNAAF1, CAPN13, SLC52A3, FGR, VSIG1, NIPAL1, VWDE, DMBX1, THBD, ZNF492, AGER, GATA1, GCLC, CDH17, USH1C, KCNA4, STIL, GIMAP5, KRT32, PIK3C2G, PRCD, PRAP1, ST8SIA2, ITIH2, ZNF729, NTS, TPPP2, FZD9, NRAP, GPER1, SCN4B, ADAMTS10, PI4K2B, CELF3, CCNE1, SPAAR, DEFA1, ZBTB16, IGSF10, UBE2U, VENTX, CA12, MMP7, ESPN, LYPD6B, IVL, PROM1, TMPRSS4, CLEC3A, OLAH, SLC35F2, FMR1NB, CSF3R, KIF26B, PLD5, CDH3, SAPCD2, RGCC, LYPD3, ARAP3, GJB4, C20orf202, KRT86, MS4A14, RGR, HJURP, KIF18B, GBP6, MOCS1, TERT, DDIT4L, MYO15B, C1QL4, EGFL8, F10, RDM1, FGA, DIO2, RPL39L, ABCC3, SAGE1, CNMD, SLC26A8, TDRD5, ALPI, CCDC175, GJB3, NKD1, CHRNA5, BPIFB4, NPPA, DMRT1, CDCA2, NKX3-2, HAS1, SGO1, OTUB2, RSPO2, TMEM82, KLK14, WNT7B, KCND2, KIF15, TMEM179, ATP1B1, XAGE1A, P2RY6, DCAF4L2, ITGA2B, VWA2, RNF182, TAS2R38, VSTM2L, GLYATL1B, TRPM8, TBC1D26, PLEKHH2, PI16, ABI3BP, OTX1, AKR1C3, DSG4, MEGF10, AMER2, IQGAP3, AMBP, CD163, ATP1A3, LRRC31, IL1R2, TBX10, TAS2R40, NGB, SERPINA2, KLK6, EXO1, SLC35F3, EYA2, CR2, COL1A1, ADARB1, IGFBPL1, CALCA, SEC31B, SLC5A4, ANGPT1, SPINK5, SLC13A2, ANKDD1A, TMEM92, LTBP4, CLDN4, DACT2, ANGPTL1, ACR, DIRAS1, PLA2G2A, ACTBL2, ABCA9, REG3G, ONECUT3, TMEM184A, PYDC1, KCNT2, IGFL3, CPA6, EGR4, CSPG4, AKR7A3, SYT13, EPHB1, BCL2L10, KCNU1, LSMEM1, H3C6, FOXA3, CCDC116, SLN, BUB1, FOXI3, KPNA2, MMP8, H3C12, PLPP4, SLC30A10, CLDN6, LCT, AHNAK2, ODAM, ADRB2, RGS20, SERPINE1, FSTL4, BPIFA1, LRRC4B, ZNF536, CCNB1, SPINK13, PRB1, MFAP4, GAGE2A, STXBP5L, CENPE, SLAMF9, CMTM2, PRAC2, SLCO6A1, RET, GGH, RNF43, OR2W3, ASPNAT, ROBO4, TM4SF4, B3GALT5, PCLAF, GAB4, LCN10, CYP11B1, MCM4, DKK1, CYP24A1, RCOR2, ERICH5, CDCA7, KLHDC7A, SLC9A2, SKA1, CENPI, PRRT1, SPRR2F, WDR72, PRR36, ALPG, EPB42, CEACAM5, CCNA2, NANOGP8, PPP1R15A, SOX2, SLC25A27, EQTN, SGO2, SLC22A10, NMU, CHAT, POPDC3, CDT1, EPYC, LEMD1, CTRB1, EMCN, BCO1, ENPP3, IZUMO2, GABRQ, CYP26A1, HOXB8, CD300E, COL17A1, TEDC2, MS4A4E, DPRX, FAM3B, PAX9, G6PC1, VIL1, THBS1, SLC7A10, RAI2, PLA2G2F, LIPM, RBM46, SLC16A14, SST, ZP3, MNX1, XAGE1B, REG4, CCNL1, KRT20, P2RX1, GNG13, RGS17, FOXL2, PRLHR, SCARA5, TEX55, GRIK2, RBFOX3, MAGEA1, PODXL2, MT1M, GSTM5, DGKH, PCP4, KLHDC8A, CSRP3, KIR2DL1, KRT25, AKAP4, ADARB2, VWF, DES, PPP1R1B, RUMY4, SLC19A3, GYPA, CCDC160, VNN2, ISL1, LIPF, RASGRP4, LGI4, CDO1, MME, ZNF556, GRK1, RCVRN, DCAF12L1, C2CD4D, ANXA10, HBG1, KLK13, CES3, MUSK, CXCL13, IL19, IL31RA, TBX20, TPTE, SERPINB7, HSPB6, SERINC2, MAGEA3, SPDEF, SMIM45, C10orf71, CHRNA1, KANK3, RPL10L, SVEP1, OR52N4, KRT1, ALOX12, TEX19, KRTAP2-3, DEFA3, IFNE, ZIC1, KRTAP4-1, GLB1L2, AGR2, RNASE3, KRT8, UGT2B11, HOXC8, AQP5, RFPL4B, ASF1B, LMOD2, CEACAM7, FABP7, C10orf67, PPBP, IYD, PRR15, ATP1A2, MPO, PDIA2, DTL, KLF9, BMAL2, ABCA6, PPP1R14A, PLAU, CRYGN, HPDL, LOXHD1, PRG2, SOX11, ADH1C, GUCA1A, FFAR1, PLAC1, DEFA4, SLC24A4, MUC5B, PTGDR, ITIH6, BPIFA2, LHFPL6, PSG9, SOHLH1, CDHR2, PTGDS, UBE2QL1, IGSF9, MYOC, ZFR2, MUC4, PON3, RASSF6, VPREB3, CHGB, C1QL2, DPYSL5, NPPC, CDKN3, COXFA4L3, GJA3, PYGM, PLA2G4F, SLC5A9, TUBAL3, BRIP1, GTSE1, NET1, AURKA, SIGLEC7, H1-5, MUC16, MIXL1, GUCY2C, MYH1, SLC14A2, MRGPRF, HYPK, LRRN1, CFAP100, YBX2, MUC6, EPHB2, ADAMTS20, F2RL1, ARX, NAT16, ADAM33, PSAT1, SMC1B, HOXA5, CENPK, CNN1, PAICS, SCUBE1, ALX3, DUXA, MARCKSL1, CALCR, TMPRSS11E, ADAMTS16, KPRP, MAJIN, TMC1, ADAMTS8, FADS6, SLITRK1, UGT2A3, PROM2, MAMDC2, BCL6B, DCAF12L2, PITX1, ARC, RHOV, COL25A1, KRT85, LYPD8, FREM3, ALKAL2, UPB1, MAGEA9B, RPA4, PGLYRP4, RTL1, DEFB1, OR2A42, HSPB7, TRIM2, COCH, PROC, CHRM2, SCN7A, HSPB8, ANKRD22, CRHR1, BMP10, LCE1B, ARHGEF26, C1QTNF8, FGF5, SYNPO2, IQANK1, EFNA2, DUSP4, PSG4, DDX53, DNAJC22, MSLN, THSD1, CFAP20DC, BCAS1, PKMYT1, YPEL4, AHSP, EEF1A2, MROH2A, SLC6A16, TP63, CDC25A, ACTC1, ITGA7, KRT72, DLX3, DEPDC1B, MGAM, ADGRL2, PLS1, KAZN, A2M, CCNB2, NMRK2, SULT2A1, IGSF5, C14orf39, INA, LY75-CD302, KIF18A, MASP1, CA9, VCX3A, PREX2, NBPF4, CTSV, KRTDAP, FCAR, MCCD1, DNASE1L3, HSF2BP, DEPDC1, ANGPTL7, H2BC12L, KBTBD13, KCNK9, PLPP2, OTOG, CCL22, PAGE1, AQP10, LSR, TG, NCKAP5, LSMEM2, FOXE1, CELA3B, TOX2, STIMATE-MUSTN1, PLEK2, BARX2, SLC35D3, GYG2, CDX2, TCEAL6, XIRP2, PRB4, WNT3A, TBXT, SOWAHB, ARSH, STRA6, AJAP1, GPT2, KCNQ5, CENPF, RAX, ADAM12, SLC5A5, LAPTM4B, CTAG1A, GOLGA8H, FAM107A, TNFRSF17, KLHL41, RETN, LAMC2, COL2A1, NLRP6, TNFRSF9, FETUB, FGF2, TENM4, KLC3, COL6A6, MOGAT1, HSPA12B, LMCD1, MYCL, TBX4, H3C14, ZNF280B, PAGE5, TBX3, UGT1A8, AMY1A, PRL, PGR, CHRNA4, PMAIP1, GREB1L, F2RL3, KIRREL2, FCRLA, DSCC1, QPCT, AMY1C, ADGRF1, POLE2, LYVE1, C11orf91, GABRA3, FABP4, SGCG, STYK1, MAGEB2, ADPRHL1, ARSL, PCSK1, PTH1R, HEPACAM2, DPP10, HNF4A, NEK2, H4C1, RAB25, CNGB1, NGEF, HCAR1, PCDH11Y, UGT8, ST6GALNAC1, PCDH15, PTTG2, TMEM238L, KRT80, CABP5, PACSIN1, NBPF6, SPDYC, KRTAP3-1, GNGT1, OR4C6, PCSK1N, KCNK10, FEN1, ADRB1, ESRP1, SMAD6, EFNA3, FCAMR, CELF6, ASPM, MRAP, SLC6A15, SGIP1, DKK4, LAD1, NPY2R, MTNR1A, C1orf53, HTR2B, PRR19, FOXM1, FAM178B, CDK5R2, KRT3, ANLN, TIE1, MYH6, TMEM270, LDB3, GPR50, SNTG2, MOG, PKHD1L1, AVPR1B, CLDN10, GALNTL6, PNMA5, GALNT15, SPAG5, BBOX1, CHD5, PDE2A, CMBL, PTGES, CYP3A7, CSNK1A1L, ITLN1, FCGR3B, AOX1, NXF3, KLK12, CAVIN2, TNFSF11, TMEM74, DHRS2, RASGRP2, TPSD1, RECQL4, CYP1A1, AZU1, PGA3, S1PR1, MCM10, MAGEA6, LGALS4, C1QTNF7, HABP2, PSG1, BEST1, GLTPD2, LY6G6D, GOLGA7B, KLHL40, GLYATL1, ANKRD18B, RYR2, KCNJ18, TNS4, MMP1, SLC7A5, CLDN5, OVOL1, CNTNAP3B, SYT5, UPK3A, TRIP13, SCN1A, F2, MT1A, NFASC, MSH4, NOL4, CT45A1, SPMAP2, TMEFF1, BECN2, CD5L, NUSAP1, GSG1L, SLC4A1, TPX2, ESCO2, PADI1, RASAL1, TMPRSS11B, LARGE2, CNTN6, MYL2, FUT6, HNF4G, HS6ST2, CCDC169, SPAG4, LGALS7, STK39, TWIST1, BMX, PTX3, ITPKA, SERPINB3, TIMP4, FLT4, CHRNB4, CNTFR, EFNA4, VWA3A, ADAMDEC1, GYPB, MYH11, UGT2B28, CXCR2, LCNL1, CTRL, VIT, FGF7, ADAMTSL3, GBX1, HEPHL1, GABRG3, RNASE13, PRTN3, RASSF10, DUOX1, AFF3, PRR32, ACKR1, SDC1, CALCB, ACTG2, POU3F2, ATP6V0A4, MYH2, PROK1, CPN1, PKP3, SFTPC, APOF, BPI, FOXD3, SACK1B, GRIN2A, DSP, H3C15, TAS1R3, SLC16A9, GINS1, CNFN, F7, FEZ1, SOSTDC1, TMPRSS11D, LCN2, CELA3A, ZWINT, KRT6A, PCDHA1, BIK, GALNT6, ADAMTS9, MPIG6B, F12, GPC3, SCRG1, KRTCAP3, SLC14A1, CCL25, KRT6C, VAX1, CYP27C1, DUSP9, CASR, TUBB1, FAM131C, RNF183, E2F8, NDC80, AKR1C4, BAIAP2L2, LIN28B, ADGRG7, MUC7, MYL7, HOXC12, CSAG1, LDHC, SERPINB4, C5orf46, CRNN, E2F7, MAP7D2, AKR1B10, JPH3, SLC5A12, FAM184B, CCDC185, STON1-GTF2A1L, MCIDAS, TMEM235, CALML3, ACRV1, KRT40, ERG, TLX1, EPHX4, TMEM100, ECT2, KCNA5, ACKR5, SPIB, PRSS3, A1CF, KRT83, SPATC1, LCE1C, TAC4, CAV3, TMEM45B, LRRC74B, MYBPH, EPHA10, SLITRK2, DEPP1, MYCT1, BOD1L2, FZD4, SPOCK3, H4C11, CRISPLD2, BHLHA15, OR56B1, CD79A, OR5K2, CLEC1A, NRIP3, FBXO16, PARPBP, ADAMTS18, MSMB, HBM, S100P, LAMB3, PRAM1, TMEM171, ADGRF4, CA3, SLIT3, KLHDC7B, RAB3B, GABBR1, PNLIP, IL17REL, LILRA5, MEIS1, KIFC1, FCN3, REG1B, ARMH2, FCRL4, HTR3C, LDB2, CA4, ZYG11A, NXPH1, PTPN5, ELN, CIP2A, TRIM31, GLDN, C14orf180, HTR3B, PAGE2B, CSF3, ST14, G0S2, CYP2B6, OR10H1, XRCC2, DPP6, GFI1B, THBS4, ZNF723, KRT16, MYOT, NEGR1, GREM1, DPP4, RMI2, NPFFR2, UCHL1, CARD18, CNGA1, OBP2A, LHFPL5, ARGLU1, LCN6, PCARE, GRHL3, KNL1, KISS1, CHRNA2, FUT8, HAPLN2, GDA, LGR4, DEPTOR, TMPRSS6, B4GALNT4, CSAG2, HCN1, RHOJ, STON1, TCP11, DNER, SSTR4, KCNK12, LYPD1, CLSPN, FXYD1, TMEM59L, H3C2, IL4I1, CDH18, RADIL, CST1, SPINK2, MRGPRE, COL22A1, ADGRG3, SALL3, ZPLD1, ALKAL1, PTK6, GAGE2E, TSPYL2, HSD3B2, LAMC3, MCEMP1, BLACAT1, RRM2, SEZ6L2, TBX15, NKAIN1, WNT10A, FAM187B, RASL12, ANO2, SOX18, MAEL, ERFE, APOC3, CELF5, CAMK2N2, FOXF1, S100A8, PTH2R, FGG, SOX1, TNR, BCL2L14, MMP23B, WDR87, GALNT14, TRIM72, PSG5, ARHGAP11A, CKMT1B, UHRF1, C1orf105, HOXA1, CDHR5, MAGEA4, DLL3, ELAPOR1, SYT1, GLRA3, WDR64, EPCAM, CSDC2, NLRP4, GATA2, GADD45B, LGSN, KIF11, SBK1, GPRASP1, H4C14, CKAP2L, MYH7, AMY2A, ANKRD40CL, ENDOU, AKR1C1, NOVA2, NEIL3, ADM2, SPARCL1, MUSTN1, LRCOL1, OCIAD2, SPAG8, SLC38A4, CT45A5, CBLN2, HK3, CORO6, CNGA3, KRT73, GSC, HTR2C, H2BC18, GPRIN1, ABCC2, NR4A3, RGS7, SHANK3, ETNPPL, SOHLH2, CACNA1S, FA2H, TMEM63C, USH1G, LPO, HOXD1, PLP1, POU4F1, INSL4, GALNT7, CPLX2, SMIM24, MDK, CD300LG, RTL3, IQSEC3, FBLN5, IGFN1, CLEC1B, LHFPL7, ADGRG4, BUB1B, TCEAL2, OSTN, FCGBP, GCG, DUSP26, SCGB2A1, IRX4, SYT12, SSX4, TENT4A, TRHDE, TGM1, CLDN18, XKR9, TMEM156, CORO2B, GALNT16, CENPU, LHX2, IGSF1, SPTB, RHPN2, LHX1, FUT2, DBNDD1, DIPK1C, SLC12A1, PLAC9, CHST4, GBX2, SPACA3, MMP19, SH2D3C, BIRC5, RANBP3L, SOX21, PALM2AKAP2, NT5C1A, ADH1B, LRRC32, HROB, FLG2, KCNQ2, SOX4, RUMY3, SLIT2, ALDH3A1, S100A3, TAMALIN, SAMD14, GABRG2, HGD, LIPN, TRIM15, XPNPEP2, ENTPD2, FAM163A, FRG2C, RAB44, SUMO4, SMOC1, SYNM, TNS2, ERVV-1, ACY3, VGF, HMX2, IL22RA2, BRI3BP, SERPINA4, DYTN, MS4A3, EPS8L3, FOXP3, TLX2, EYS, GPR20, MEIOC, KLK3, GDNF, CLEC3B, C20orf141, MYT1, GPR146, DRGX, RD3L, NMUR1, LGALS7B, ACP7, REC114, SLC25A48, CDH23, PHGR1, ERMN, CSRNP1, NPIPA2, SVOPL, UGT3A2, OVCH2, OIP5, SLC29A4, ALAS2, SLC9A4, UBD, AGTR1, SYT14, HOXB7, NPW, IFNA5, STEAP1B, ACVRL1, MT1X, FAM110D, TSPY2, SRL, TEX15, MYO3B, HBA1, CCL23, NPTX1, SERTM1, SLC15A1, LMX1B, GOLGA6L1, RTP5, SPINK1, CCNP, IGLL5, SMIM22, SULT1E1, TSHB, ADAMTS4, ONECUT1, TCN1, NPR1, TNNT1, TMEM72, OR6N1, TRIM55, C20orf203, MELK, HOXC10, GAGE10, GIMAP8, CALHM3, GABRP, CDKN2A, SLC7A11, PKHD1, KIF1A, NCAPH, PPP1R3A, FAM111B, SPTSSB, PFKP, ADCYAP1R1, HSPB2, GRIP1, CLRN3, SLC24A2, ANKRD20A1, SYT7, TMED6, TDRKH, BTNL9, CD1A, UBE2C, MANEAL, CT83, G6PC2, B4GALNT2, ADH1A, MUC22, PF4, DYNLT5, ZNF98, C11orf86, RTBDN, TUBA3C, TSPAN8, LCAT, IL36RN, VIPR1, B3GNT3, H1-7, SRMS, PAFAH1B3, VIP, SLCO5A1, FOXA1, NPAS4, POF1B, KBTBD12, CAMP, HMCN2, CASP12, OR51E1, ABRA, SLC25A21, HBG2, HOXD11, CXorf49B, HOXC11, ST6GALNAC3, MMP3, SPP2, ZNF280A, ECRG4, LRRN3, PLEKHN1, DMRT3, PPP2R2C, SPC25, XDH, GARIN4, KDELR3, CCN5, SLC17A4, BEND2, ASPA, UGT1A4, POU6F2, CASKIN1, SPC24, KIF17, MAGEC2, CTRC, MEFV, PLAAT1, MEIOSIN, UCN3, ABCA4, LRRC26, EPHA8, RASIP1, PROK2, SIRPG, IGFL4, PYCR1, MYL1, PRB3, LRFN2, FPR2, TOX3, EPN3, DLEC1, MMP12, ALDH3B2, GNRH1, NALF2, FOXB1, MOGAT2, PKIB, NDP, SHISAL2B, CST2, CD207, A2ML1, CKMT1A, FHL5, SRPX, KIF2C, ANGPT4, KRT79, ONECUT2, OVOL3, SDR42E2, REEP6, TMPRSS13, KRT6B, SLC44A5, CBFA2T3, ARL14, PCP4L1, GFOD1, LIN7A, TXNDC17, GAL, IGFBP3, MET, PLCZ1, FGF11, RHBG, TAL1, FER1L6, LRRC71, P2RY1, HAVCR1, IFFO1, GJB5, TBX5, NRG3, ZNF486, TBR1, POM121L2, ITGAX, ECE2, MS4A6E, KIF23, SEMA6A, CA10, ACMSD, WDHD1, CLDN9, C16orf82, GJB1, GRK5, CRYBA2, IL1RAPL2, MCM2, TM4SF20, DAZL, ISX, ABCA12, PHOX2A, UMODL1, ACTA1, CP, STAB1, CYP1A2, CA7, SLCO1B3, DNAJC12, FBLN1, ORC1, ATP1B2, ENTREP1, ANGPTL5, NKD2, GH1, UGT1A6, ZIC3, OTX2, NDST4, RTN4RL2, SYNE3, RAD54L, GPRC6A, ANKS4B, KLF17, UGT3A1, PABPN1L, ECEL1, SYT16, ADGRB3, STRA8, SIX1, PTGIR, ABCA10, H2AC13, SMIM31, HEMGN, CDCA5, GTSF1, TRIM58, LIM2, CRABP2, CHRNA9, PRM2, AGMAT, BNIP5, ITIH1, SLC38A3, GRIN1, CPB1, RAB26, MELTF, TFF1, HBB, PKNOX2, GINS2, COL11A1, PLK1, TTK, APOBEC3B, SYNGR4, IL21, LENG8, SLC28A1, H2AC17, LOC102724971, NUP62CL, GCNT3, CDH13, UPK3B, STARD8, LHX5, APOA2, SULT1C4, FHL2, SCN8A, ARG1, RBBP8NL, TSLP, TAF7L, OGN, ADRA1A, ANKRD1, HDC, TRIM29, SPHKAP, CTAG1B, ERN2, VWC2, MYBL2, UPK2, GPM6B, CENPM, ARID5A, KLHL35, POTEF, OGDHL, HHIPL2, SLC25A10, CEACAM3, NEFH, SMTNL2, INSL6, CDSN, KLF15, DENND3, FSTL5, ADAMTS1, FBXO47, CACNA1B, FEZF1, GJA4, TEX11, PLA2G10, PHOSPHO1, CAMK2A, SPINK4, XPR1, LCN15, CCDC17, TESC, RSPO4, ST8SIA6, USHBP1, GPX2, TNXB, SULF1, CDCA8, CCL14, SPRR2D, GAL3ST2, FUT3, GOLGA8O, MYBPC3, ELAVL4, TBX2, CGB5, SUGCT, MKI67, CLPS, RNF186, PDE10A, ATP10B, RSPO1, SYT2, UNC93A, ARPP21, ZNF114, LY6G6F, SHOC1, RTKN2, FAT3, KIR3DL1, PGLYRP3, HMMR, NEFL, LHX8, RAPGEF4, GALNT4, FNDC1, TEKT5, IL17C, SLC6A3, CEACAM6, ADAMTS15, CDH7, GP6, NUF2, SIM1, PIK3R5, CCKAR, AFP, FGFR4, SLC13A5, AZGP1, MEIOB, INSM1, ITGA8, EIF4E1B, ANXA13, HLA-DQB2, TM4SF5, PNLIPRP1, PRAME, PPEF2, IFNL1, SOX17, IL37, SRD5A3, MKRN2OS, GRIA1, MESP2, NPC1L1, SORBS1, SCUBE3, SPMAP2L, UNC45B, HOXD13, GDF10, CLPSL1, MAGEA8, PDCL2, GOLGA8Q, MC4R, HES6, RAMP3, MOGAT3, MND1, PIMREG, CDC45, TLL2, GASK1A, ERVFRD-1, CDH15, ADAM2, EDNRB, GJB2, TNNC2, TAFA3, GP9, PAX5, LIN28A, GABRB1, P2RX6, STK31, RHAG, CXCL9, MIOX, LRRN4CL, PRSS2, COX4I2, EPX, MMRN1, AUNIP, IL6, DLX5, XKRX, PLIN4, MFSD6L, APELA, FIBIN, FAM229A, TMEM215, ENTPD8, TFAP2A, NKAIN2, UGT2B7, KIF14, IBSP, HOXC13, BAAT, LILRB3, CT45A10, CPA1, CDK1, SMYD1, PRELP, SSX1, PRKCE, FADS3, CCBE1, UPK1B, NOTO, RHCE, SPTBN2, HTR3A, CTRB2, RNF112, LGI3, REG3A, MUC20, KISS1R, ESAM, VCX, WNT2B, ELANE, EGLN3, NPBWR1, CLEC4E, ETV4, CARD14, DSG3, MPL, PADI3, TMPRSS15, SALL1, KPNA7, GRIN2D, EFCC1, CA1, CLDN3, ARHGAP40, ZMAT4, TUBB2B, TMEM61, RBP2, LY6G5B, SALL4, C14orf132, ERCC6L, TF, PRG4, CBR3, CD24, FAM133A, PFN2, CXCL14, IL18R1, CACNA1C, FGL1, DENND2A, GPX3, GHRHR, KRT15, SYNPO2L, RNF225, ITPRID1, NT5E, CD36, KCNK3, SLC30A2, ABCA8, SSTR5, PTPRH, UGDH, ROBO3, DLX2, CPA2, ADIPOQ, CIT, TFPI2, S100A7, HIF3A, VTCN1, STXBP6, DUOXA1, PRX, A3GALT2, CDH19, TCAP, TINAG, ESPL1, ANKRD34B, PTHLH, MAST1, KLK7, CCDC169-SOHLH2, CBR1, SERPINA12, SCG5, OVCH1, SLC28A2, CHRNA6, NRK, EPAS1, PRSS56, TFF2, ZNF695, GPM6A, CREG2, PGA4, LHFPL4, RAB19, GLB1L3, TCP11X2, NEUROD1, BRDT, COLEC10, SLFN14, FDCSP, PPP1R14D, CRABP1, MAGEA10, MAGEC1, NMNAT2, APOA1, CBY2, CCR8, HBA2, GPR87, IL18RAP, VSX1, KRT81, TEX101, MAPK8IP2, LAMA2, ACTN2, DDC, CCDC87, ZIC5, CDH5, SIX4, AIM2, MAGEA11, PDE6H, CDCP1, COL10A1, NR0B1, JAM2, PNMA6A, IFIT1B, HNF1A, RAET1L, FBXO40, IGF2BP3, ADHFE1, TIMP3, ASPHD1, ERVH48-1, CD300LD, HMGB3, TFAP2C, CLIC6, PAH, POU2AF2, AKR1B15, ABCB4, AURKB, SLC38A8, CTSG, SHCBP1, CNTNAP4, UGT2B15, MYO7B, PLA2G4D, ADAMTSL4, GPR17, PMCH, RAC3, ZIC4, INHA, TMEM182
